Source: Rummagene, which extracts columns of genes from supplementary tables. Genes are given as human symbols even where the study used another organism, and not in the table's order.

Genes (12): APOA4, SAA2, APOF, ANTXR2, APOE, IHH, PON1, CLU, ITIH4, SERPINA1, APMAP, GPLD1
Column: v1.xml-Table_2-Unnamed_1

Genes (9): PCYOX1, APOC4, PON1, APOF, APOL1, APMAP, APOE, APOM, LPA
Column: v1.xml-Table_3-Protein

Paper: PMC7581542
